Paper: PMC6872528
Source: Rummagene, which extracts columns of genes from supplementary tables. Genes are given as human symbols even where the study used another organism, and not in the table's order.

Column: fgene-10-01095.nxml--Genes
Caption: that are associated with trypanotolerant attributes which have been reported in previous studies ( **Table 1**)  Summary of major candidate signature regions identified by CLR, iHS, and Rsb analysesMIGA1CDAN1HSPA9PCSK6SPAG11BRAETIGPPP1R14CTTC3ERN1CAPGTTBK2POLR3BGNASCHATAP1M1
Genes (14): AP1M1, CAPG, CDAN1, CHAT, ERN1, GNAS, HSPA9, MIGA1, PCSK6, POLR3B, PPP1R14C, SPAG11B, TTBK2, TTC3

Column: Table_4.xls-Gene_list-external_gene_name
Caption: A total of 20, 1**4**  Functionally annotated gene list identified by Rsb analysis  Click here for additional data file
Genes (177): ABTB3, ADRB2, AK5, AKT3, ALCAM, AMPD3, APBB1IP, APMAP, ARFGEF1, ARG1, ARL13B, ASB1, ASB2, ATG14, B4GALNT3, BDH2, BEST3, C1QBP, C1R, C1S, CASR, CD300LG, CD86, CDC25C, CDK5RAP3, CENPE, CFAP263, CHAT, CHP1, CLDN10, COL15A1, COL23A1, CSPP1, CST7, CYSTM1, DAP3, DAW1, DCT, DENND1A, DERL2, DHX33, DIAPH3, DNAAF1, DNAH7, DNAJB4, DTX3L, EGR1, EHBP1, EPHB2, ERN1, ETF1, F11R, F2RL2, FBXO7, FCHSD1, FGF12, FGF20, FOCAD, FTMT, FUBP1, GFRA3, GIPC2, GKN1, GKN2, GNAT1, GOLGB1, GON4L, GSDMB, HACD4, HEXA, HSDL1, HSPA9, HSPBAP1, IDO1, IDO2, IFT54, IFT80, IGIP, ILDR1, INTS1, IQGAP2, ITK, ITM2B, KCNIP4, KCNK12, KLF5, KRT4, KRT78, KRT79, L3MBTL3, LCLAT1, LRIG2, LRRC3C, LRRFIP1, MBP, MBTPS1, MED23, MGAT5, MICALL2, MIGA1, MLPH, MPP2, MSH2, MSTO1, MYO3B, MYO5A, NEXN, NINJ2, NRG2, ORMDL3, PARP14, PARP9, PCDHA13, PCDHGA2, PCDHGA3, PCDHGA5, PCDHGA7, PCDHGB1, PCDHGB2, PCDHGC3, PFDN1, PI16, PIGP, PINX1, PNPO, PPP1R14C, PRLH, PROS1, PRR15L, PRSS54, PTAFR, PTPN3, PURA, R3HDM1, RAB27B, RAB3IP, RAET1G, RALGAPA2, RBM44, REEP2, RFC3, RIPPLY3, RPAIN, RUNX3, SCIN, SCMH1, SDCCAG8, SDK1, SEMA3F, SLC24A3, SLC25A21, SLC2A13, SLC38A3, SLC9A1, SP2, STARD13, STAT3, STAT5A, STXBP5L, SYN3, TAF1C, TBC1D1, TBPL2, TEX2, TMEM202, TTC28, TTC3, TXNL1, UACA, USP33, VPS26C, XKR5, ZKSCAN4, ZNF184, ZNF391, ZSCAN9, ZZZ3

Column: Table_2.xls-Gene_list-external_gene_name
Caption: analyses in 22, 10, and 27 autosomes in Sheko, respectively ( Figure 4 and **Supplementary Tables 2**)  Functionally annotated gene list identified by iHS analysis  Click here for additional data file
Genes (95): AFF1, AGPAT5, AK9, ANTXR2, AP1M1, APBA1, ART3, B3GLCT, B4GALT5, CAP1, CXCL10, CXCL11, CXCL9, CYFIP1, DCAF16, DDR2, DHX35, EEIG2, EPHA7, ERI3, FRY, FSHR, FUT9, GGA1, GNA14, GNAS, GPC5, GPM6A, GPR149, HELB, HENMT1, IDNK, IMMP2L, JMJD1C, KIAA0586, KLF12, KLHL8, LEMD3, LGALS1, LIMK2, MEF2A, MEI1, MKRN2, MRPL51, MSRB3, NAAA, NCALD, NCAPD2, NECTIN1, NELL2, PCSK6, PDXP, PEX26, PIK3IP1, POLR1B, POLR3B, PPT1, PSMD7, PTRH2, PUS7, RABGAP1, RAF1, RBX1, RINT1, RNF13, SCFD1, SDAD1, SH3BP1, SLC20A1, SLC22A3, SLC25A15, SNRPA1, SPAG11B, SPNS2, SPNS3, SQOR, ST6GALNAC5, STARD4, STXBP3, TAPBPL, TBC1D4, TCP11L2, TEKTL1, TMOD2, TTL, UBR1, USO1, VAMP1, VMP1, WIF1, WWP2, XKR5, XPNPEP3, ZBTB26, ZBTB6

Column: Table_11.xls-Genomic_regions-Candidate_signature_genes_in_the_regions
Caption: in the genomic regions around the selected signature genes of Table 1 ( **Supplementary Table 11**)  Summary of the genomic regions identified by iHS, CLR and Rsb  Click here for additional data file
Genes (11): AP1M1, CAPG, CHAT, ERN1, GNAS, HSPA9, MIGA1, POLR3B, RAET1G, SPAG11B, TTC3

Column: Table_3.xls-Gene_list-external_gene_name
Caption: Functionally annotated gene list identified by CLR analysis  Click here for additional data file
Genes (46): APCDD1L, AQP3, AQP7, B4GALT1, BAG1, CAPG, CD5L, CDAN1, CHMP3, CHMP5, CTSZ, ELMOD3, FCRL1, GGCX, GNAS, GPM6A, KCMF1, KDM3A, LEMD3, MAT2A, MSRB3, NELFCD, NFX1, NOL6, NPEPL1, POLR3B, PPP2R5A, RAB22A, RETSAT, RNF103, RNF181, SFTPB, SPINK4, TCP11L2, TMEM150A, TTBK2, TUBB1, UBE2R2, UBR1, USP39, VAMP5, VAMP8, VAPB, WDPCP, WIF1, ZFAND3
